Gene lists read by software from the paper's tables and supplementary files (Rummagene). Names were converted to human gene symbols, whatever the organism studied; row order is not kept.

Genes (9): BCL2, BAX, ABCA7, CASP3, BDNF, AKAP5, ABCC4, AGT, BCHE
Column: 40203_2024_267_MOESM1_ESM.docx-8-A2M

Genes (9): ESR1, COMT, EIF2S1, CST3, GSK3B, DNMT1, HLA-DRB5, HLA-DPB1, DHCR24
Column: 40203_2024_267_MOESM1_ESM.docx-8-CLU

Genes (8): IGF2R, NQO2, PPARG, PILRA, PTGS2, INS, PLAU, IL1B
Column: 40203_2024_267_MOESM1_ESM.docx-8-HMOX1

Genes (9): STAT3, SLC51A, TFAM, SORL1, SLC2A4, SOD2, SPRED2, REL, SQSTM1
Column: 40203_2024_267_MOESM1_ESM.docx-8-PTK2B

Paper: PMC11530583
